Source: Rummagene, which extracts columns of genes from supplementary tables. Genes are given as human symbols even where the study used another organism, and not in the table's order.

Genes (45): ACACA, ACADS, ACAT1, ACLY, ACOT4, ACSL3, ACSM3, ACSM5, ALDH7A1, APOA1, APOA4, APOA5, APOC2, BAAT, CPT1A, CPT2, CROT, CRYL1, ECHDC2, EHHADH, ELOVL2, FABP1, FABP2, FABP3, FADS1, FADS2, FASN, GPAM, HACD3, HADH, HIBCH, IRS1, LPIN1, MGLL, MSMO1, OXSM, PDK4, PPARA, PRKAG2, PRKAR2B, RBP7, RGN, SCD, SLC25A1, SLC27A6
Column: 42003_2023_5665_MOESM5_ESM.xlsx-FA_genes-gene_id
Caption: many genes associated with mitochondria, peroxisomes, and FA catabolism (Fig. 4C and Supplementary Data **3**)  Supplementary Data 3

Genes (96): AADAC, ACLY, ACSL3, ACSS2, APOA2, APOC1, APOC3, APOC4, APOH, APOM, ATP5MC3, ATP8A2, BPIFC, CAT, CD24, CD320, CERS5, CERT1, COX6B1, COX7C, COXFA4, CYP51A1, DAGLB, DBI, DHCR24, DHCR7, EBP, EPN1, ERG28, ETNK2, FDFT1, GAL3ST1, GPCPD1, GPD1, HAO2, HMGCR, HMGCS1, HSD17B2, IDI1, INSIG1, KDSR, LCAT, LDLR, LIPA, LPCAT1, LPCAT3, LPGAT1, LRP1, LRP4, LRP5, LSS, MBOAT1, MELK, MGST3, MIA2, MOGAT2, MOGAT3, MTTP, MVD, MVK, NDUFA3, NDUFA8, NDUFB10, NDUFB5, NDUFC1, NDUFC2, NDUFV2, NEU2, NR0B2, NSDHL, OGT, PAQR7, PASK, PCYOX1, PIK3R3, PKLR, PLPP1, PRKACA, SERPINA6, SHBG, SLC26A1, SLC37A4, SNX6, SORT1, SPNS2, SPTLC2, SPTSSA, SPTSSB, SREBF1, STARD4, STARD5, STARD7, SULT1B1, TIAM1, TMEM97, ZFYVE26
Column: 42003_2023_5665_MOESM5_ESM.xlsx-Lipid_-FA_genes-gene_id
Caption: many genes associated with mitochondria, peroxisomes, and FA catabolism (Fig. 4C and Supplementary Data **3**)  Supplementary Data 3

Genes (173): ABAT, ACACA, ACADS, ACAT1, ACP6, ACSL3, ACSM3, ACSM5, ACSS2, AGMAT, AIFM1, AK2, AK4, AKR7A2, ALAS1, ALDH7A1, ARG1, ARL2BP, ATP5MC3, ATP5MF, ATP5MK, BDH1, BOLA1, BTD, C6orf136, CARS2, CAT, CERT1, CIMAP2, CLYBL, CMC1, COQ3, COQ6, COQ8A, COX14, COX16, COX6B1, COX7C, COXFA4, CPT1A, CPT2, CROT, CYB5A, CYBA, CYP17A1, CYP1A1, CYP1B1, D2HGDH, DHRS1, DHTKD1, DHX32, DPYSL2, ECHDC2, EHHADH, ENDOG, ETFDH, FADS1, FASN, FECH, GLDC, GLRX, GLS2, GLUL, GLYCTK, GPAM, GPD1, GSTP1, HACD3, HADH, HAO2, HAP1, HDHD3, HIBCH, HOGA1, HSDL2, HSP90AB1, HSPD1, IDH1, IMMT, KGD4, KIF1B, KMO, L2HGDH, LPIN1, LRP5, LYN, MACROD1, MAFF, MCEE, MIPEP, MMAA, MRPL12, MRPL22, MRPL28, MRPL3, MRPL35, MRPL39, MRPL40, MRPS12, MRPS25, MRPS9, MSTO1, MTRES1, MYCBP, NAGS, NDUFA3, NDUFA8, NDUFAF2, NDUFAF7, NDUFAF8, NDUFB10, NDUFB5, NDUFC1, NDUFC2, NDUFV2, NFS1, NIPSNAP1, NIT2, NME3, NT5C, NUBPL, NUDT19, NUDT2, NUDT8, OGT, OTC, OXNAD1, OXSM, PARP1, PDHB, PDK2, PDK4, PDP1, PDPR, PDSS1, PPP1CC, PRDX1, PRKACA, PRKAR2B, PYCARD, RAB29, REEP1, RMDN2, SFXN5, SH3BP5, SIRT4, SLC25A1, SLC25A10, SLC25A16, SLC25A23, SLC25A26, SLC25A42, SLC3A1, SLC9A6, SLIRP, SNN, SPTLC2, STARD4, STARD5, STARD7, STXBP1, SUOX, SUPV3L1, TDRKH, THOP1, TIMM8B, TMLHE, TOMM5, TRIM31, TST, TXNRD1, TYMS, VDAC1
Column: 42003_2023_5665_MOESM5_ESM.xlsx-Mitochondria-gene_id
Caption: many genes associated with mitochondria, peroxisomes, and FA catabolism (Fig. 4C and Supplementary Data **3**)  Supplementary Data 3

Genes (29): ACBD5, ACOT4, ACSL3, APOA1, APOA2, BAAT, CAT, CROT, EHHADH, FABP1, HAO1, HAO2, HSDL2, HSPD1, IDH1, IDI1, LACC1, MVD, MVK, NR0B2, NUDT12, NUDT19, PDGFA, PEX10, PIPOX, PPARA, PRDX1, PRKAR2B, URAD
Column: 42003_2023_5665_MOESM5_ESM.xlsx-Peroxisome-gene_id
Caption: many genes associated with mitochondria, peroxisomes, and FA catabolism (Fig. 4C and Supplementary Data **3**)  Supplementary Data 3

Genes (15): CD36, CREB3L1, CREB3L2, CREB5, G6PC1, IKBKB, IRS2, NFKB1, OGA, PCK1, PPP1R3B, RPS6KA2, SLC27A3, STAT3, TRIB3
Column: 42003_2023_5665_MOESM5_ESM.xlsx-Insulin_resistance-gene_id
Caption: many genes associated with mitochondria, peroxisomes, and FA catabolism (Fig. 4C and Supplementary Data **3**)  Supplementary Data 3

Paper: PMC10739977
